Paper: PMC10807574
Gene lists read by software from the paper's tables and supplementary files (Rummagene). Names were converted to human gene symbols, whatever the organism studied; row order is not kept.

Column: CAM4-13-e6908-s001.docx-0-Symbol
Genes (29): CNN3, ENTPD1, TSPAN7, MSN, CD74, DLC1, ACKR1, BMPR2, CLEC3B, IFI16, SNCG, SH3BP5, IFITM1, ADAMTS9, FAM167B, CLIC2, SOX7, HYAL2, ECSCR, IFITM2, ABL2, ITM2A, VIM, NRN1, GNG11, IL3RA, TGFBR2, RAMP3, IFITM3

Column: CAM4-13-e6908-s001.docx-0-Symbol_1
Genes (28): JUNB, BCAM, IFI27, GADD45B, ITM2B, ADCY4, TUBB6, RAMP2, ICAM1, CD93, ARHGDIB, CLDN5, JAM2, CSRP2, MRTFB, MADCAM1, TCF4, CRIP2, KRT8, PCDH17, B2M, CLEC2B, IGFBP4, SOCS3, BST2, FKBP1A, CCL2, LMCD1

Column: CAM4-13-e6908-s001.docx-0-Symbol_2
Genes (29): DUSP6, EID1, RHOC, CDC42EP3, CARD16, S100A13, TM4SF1, TSC22D1, WARS1, ECE1, CYSTM1, CDC37, SERPING1, SRP14, MYL12A, MTUS1, CALM1, ID3, SNTB2, CD59, IRF1, EMP1, PSMB9, ARPC1B, S100A6, GABARAPL2, FXYD5, TUBA1B, LGALS1

Column: CAM4-13-e6908-s001.docx-0-Symbol_3
Genes (29): PSMB8, LGALS3, ARL4A, YBX3, ELOC, SELENOW, SLC25A5, ENY2, KLF6, PERP, PRXL2A, REG1A, ANXA1, UPP1, ID1, KCTD12, AGPAT2, LAPTM4A, ATP1B3, DUSP23, JUN, PPDPF, C11orf58, RAB13, PPIC, IL32, RNASE1, MDK, EMP2

Column: CAM4-13-e6908-s001.docx-0-Symbol_4
Genes (29): SEC62, MORF4L1, TXN, TMEM50A, CYB5R3, UQCRH, NCOA7, PDLIM1, LEPROT, LAP3, IL6ST, DNAJA1, YPEL2, RAB11A, NPC2, CCN2, FOSB, SERPINB1, MALL, ZFP36L1, TUBA1C, FEZ2, PSMA7, P4HB, ISG20, ADAM15, FLOT1, KMT2E, STAT3

Column: CAM4-13-e6908-s001.docx-0-Symbol_5
Genes (30): GSTP1, TRMT112, CCDC85B, CTNNAL1, IER3, SERPINH1, PLK2, COX8A, CD99, KRT18, PPA1, APLNR, SLC2A3, HMGB1, TBCB, SERTAD1, SWAP70, GNAI2, PRR13, ARL2, LY6E, FUS, UQCR10, ELF1, PLSCR1, ATP5MC3, TSPAN4, NNMT, TIMP1, TNFSF10

Column: CAM4-13-e6908-s001.docx-1-Gene1
Genes (16): VEGFC, FOXS1, NDN, TMEM204, MGP, COL10A1, NRP1, LHFPL6, PDGFRB, SPARCL1, COL8A1, HSPA12B, OLFML2B, CDH5, DEPP1, SFRP2

Column: CAM4-13-e6908-s001.docx-1-Gene2
Genes (24): PPP1CC, CEP164, FGA, DBT, SEMA3B, RBM28, SMUG1, CNIH1, LRBA, MDC1, NOA1, SLC25A10, PDHA1, CBFA2T2, FLYWCH2, CHD2, ALKBH5, WBP2, RABIF, MAT2A, OSBP, XPO5, FOXRED1, MCM10

Column: CAM4-13-e6908-s001.docx-1-Gene1_1
Genes (15): CDH5, VEGFC, NOD1, SFRP2, MGP, CLEC14A, THBS4, HSPA12B, FSTL1, COL10A1, PLPPR4, SELP, SOX17, ACKR1, PDGFRB

Column: CAM4-13-e6908-s001.docx-1-Gene2_1
Genes (23): ARL1, KIF14, HNRNPU, PHGDH, OSGIN1, OTUD4, INPPL1, NSD3, TMEM126A, SLX4, SRSF6, L3MBTL2, PARPBP, SAE1, ACP1, RPS6KB2, EPS8L1, ORC2, SLC25A51, XKR8, TRMT10A, TRAPPC6B, WNT4

Column: CAM4-13-e6908-s001.docx-3-Gene_name
Genes (19): ACKR1, DEPP1, CLEC14A, FSTL1, LHFPL6, PDGFRB, MGP, SPARCL1, VEGFC, FOXS1, OLFML2B, COL8A1, SELP, THBS4, PLPPR4, NDN, CDH5, SFRP2, COL10A1
